Paper: PMC12869969
Gene lists read by software from the paper's tables and supplementary files (Rummagene). Names were converted to human gene symbols, whatever the organism studied; row order is not kept.

Column: 12909_2025_Article_8537.nxml-Table_2-Study_code; 12909_2025_Article_8537.nxml-Table_3-Study_code
Genes (19): RPS16, RPS29, RPS19, RPS27, RPS21, RPS26, FAU, RPS28, RPS18, RPS13, PSMD1, RPS5, HTR1E, RPS17, RPS25, RPS23, RPS20, RPS15, RPS24
